Paper: PMC7582875
Gene lists read by software from the paper's tables and supplementary files (Rummagene). Names were converted to human gene symbols, whatever the organism studied; row order is not kept.

Column: molecules-25-04395-s001.xlsx-S3-Target
Caption: Click here for additional data file
Genes (73): ACTR2 ALDOA APLP2 APP CAND1 CAPN1 CCN1 CCN2 CD44 COL12A1 COL18A1 COL1A1 COL1A2 COL5A1 COMT DHCR7 DNM2 EFEMP1 EIF4H ENO2 EPHB2 FASN FBLN1 FBLN2 FBN1 FBN2 FN1 GLB1 GLIPR2 GNAS GNS H4C1 HADH HLA-A HLA-B HNRNPDL HSPG2 IGF2R ITGA3 KPNB1 KRT1 KRT10 KRT17 L1CAM LAMA5 LAMB1 LAMB2 LAMC1 LDLR LOXL1 MYL9 P4HA1 PDHB PDP1 PFKM PLXNB2 PXN RAN RNH1 SERPINH1 SLC38A2 SNRNP70 SOD1 SQSTM1 SRSF1 SSBP1 ST13 TFRC TMOD3 TSPAN6 TXNRD1 VCAN XRCC6
